Paper: PMC3427402
Gene lists read by software from the paper's tables and supplementary files (Rummagene). Names were converted to human gene symbols, whatever the organism studied; row order is not kept.

Column: v1.xml-Table_1-Receptors2
Genes (17): CCR1, CCR10, CCR2, CCR3, CCR4, CCR5, CCR6, CCR7, CCR8, CCR9, CX3CR1, CXCR1, CXCR2, CXCR3, CXCR5, CXCR6, XCR1
